Paper: PMC13662941 (part 1 of 2)
Gene lists read by software from the paper's tables and supplementary files (Rummagene). Names were converted to human gene symbols, whatever the organism studied; row order is not kept.

Column: ab-260444-Supplementary-8.pdf-0-Gene
Genes (19): ALDH5A1, ANKFN1, CCBE1, CLCA2, EIF2AK2, EPHA1, FAM124A, IFI6, IFITM3, ISG15, KCTD16, MPP3, PNMT, RAB6B, SERPINA1, SLC24A4, TMEM100, VAT1L, XIRP2

Column: ab-260444-Supplementary-8.pdf-1-ENSSSCG00000048185
Genes (19): ABCA8, ADAMTS15, ASPA, BOC, CRISPLD2, DAPK1, FIS1, HR, KIAA0513, NOL11, PDZRN3, PLXDC1, PLXNA4, RIMBP2, SH3RF2, SLC22A3, SLC60A2, SYTL5, TAP1

Column: ab-260444-Supplementary-8.pdf-2-MSTRG_24904
Genes (19): AGPAT3, AGT, BMP6, CDKL5, HSD11B1, HSPBAP1, KLF15, LAMC2, MAMDC2, MAOB, MYBPH, PLCB4, PREX1, PRR5L, RAPGEF1, SLCO2A1, TEX26, TRAPPC12, ZBTB16

Column: ab-260444-Supplementary-8.pdf-3-MSTRG_38909
Genes (18): ABCC1, ANO4, ARRDC2, ASS1, B2M, CGNL1, HDAC4, HLF, LANCL3, LRRC8D, LRRK1, NFATC2, PHETA2, STC2, STK33, TBC1D8, TMPRSS7, ZCCHC24

Column: ab-260444-Supplementary-8.pdf-4-ENSSSCG00000049039
Genes (23): ABTB3, BSN, ENOX1, FADS2, FAH, FGGY, FKBP5, GRIN2B, HMCN2, KLHDC4, LDB2, LDLRAD4, LIFR, MOB3B, NRXN3, OSBPL11, PLEKHM1, RANGAP1, SETBP1, SLC25A25, STAT2, USP53, ZMIZ1

Column: ab-260444-Supplementary-8.pdf-5-MSTRG_35160
Genes (25): ADAMTS20, ARFGEF2, ARHGEF28, CRLF3, GPR156, IGF1, KATNBL1, LPIN1, MAMLD1, NHS, NTN1, PDK4, PMEPA1, PPP2R2B, PRPF6, PYGL, RRM2B, RXRA, SLC16A9, ST3GAL1, TRAPPC9, TRIM56, TXNIP, URB1, ZNF462

Column: ab-260444-Supplementary-8.pdf-6-RSPRY1
Genes (20): ABR, ADCY7, ARMC2, CNKSR2, DDRGK1, DTX4, FRY, GLI2, KCNQ1, KCNQ5, KLHL29, LONRF3, LRIG1, PAK3, PGAP3, PLXNA2, PPP1R10, PRR12, TTC39B, ZFAND5

Column: ab-260444-Supplementary-8.pdf-7-HSD17B7
Genes (23): AMOT, BOD1L1, CACNB2, CHKA, DDIT4, ELMOD1, FANCI, GOLGA1, INPPL1, MAP3K5, MFN2, NCOR2, NIBAN1, PHLDB1, PI4KA, PPRC1, SASH1, SEMA4B, SLC3A2, SNX11, TLN2, TSTD2, ZKSCAN1

Column: ab-260444-Supplementary-8.pdf-8-ZC3H7B
Genes (24): ACTB, ATP1A4, ATP9A, C14orf93, CHST8, DENND1B, GAP43, KIAA1217, LHFPL2, LRMDA, MAN1C1, OSBPL5, PLCG1, POLM, RIPK1, SESN1, SLC25A20, SNAP47, SNED1, SNTB1, TOR3A, TRIM4, UTP23, ZFP28

Column: ab-260444-Supplementary-8.pdf-9-CLMP
Genes (30): ADAMTS9, ANKRD54, APBB2, COL14A1, CXCL12, CYP2E1, ECE1, EIF4G1, ERCC3, ESRRG, HDHD2, IL6R, KCNN3, KDM5C, MAPK10, MBD1, METTL16, MTMR1, PAAF1, PARVA, RASL11B, REV3L, RHOJ, RRAGD, SACS, SART3, SEMA4D, SRSF7, TGS1, TMEM107

Column: ab-260444-Supplementary-8.pdf-10-CPT1A
Genes (24): CEP68, DHX37, DUSP29, EGFR, EXOSC10, FAM13A, FAM174B, FOSB, FOXO1, GCN1, INTS3, KLF13, MYH14, NRCAM, OSGIN1, PDE3A, POLR3A, PPTC7, PRPF8, SEMA6C, SGCA, SNX9, USF3, ZNF217

Column: ab-260444-Supplementary-8.pdf-11-PIK3R1
Genes (27): ABCF1, AGAP1, BCAR3, CFAP210, CUEDC1, DENND2A, EDA, FAM110A, FOXRED2, GSTO1, HSPB8, HSPG2, IFT38, ITPR1, KIAA0319L, MON1B, MPHOSPH10, PIP5K1B, PRKCB, PRKDC, PRRC2A, SLCO3A1, STAT5A, SYNRG, SZT2, TCAF1, ZNF536

Column: ab-260444-Supplementary-8.pdf-12-TMEM63A
Genes (25): CACHD1, CCNL2, CHD8, COL4A2, CWC25, EEFSEC, FGFR1, FOXK2, FRMD4A, GNL2, IGF2R, KCNMA1, KDM5A, KLF4, LEMD2, MAST2, MDC1, NRF1, POR, SLC49A4, SMC1A, SPIDR, TEAD3, TXLNA, ZFHX3

Column: ab-260444-Supplementary-8.pdf-13-ADAM17
Genes (25): AKAP6, AMOTL1, AP4S1, C1orf21, CCDC6, CTNNBL1, DDC, DDX23, DUSP10, EIF2AK4, EIF2B3, GCC2, GOLGA3, INPP4A, JSRP1, MTOR, MTRR, NAV3, NUP214, RNF216, SYNE3, TRIP11, ULK2, UTP20, ZCCHC14

Column: ab-260444-Supplementary-8.pdf-14-ARHGAP10
Genes (29): ABL2, ACLY, BANP, C21orf91, CREM, CTIF, CYRIA, DDX46, FYCO1, GIGYF2, HLTF, IKBIP, LRP6, MICU2, MKNK1, MRPL9, NFIX, NLK, R3HDM1, RASA3, RNF149, RPTOR, SETD7, STX18, TBL2, TLN1, TOP3A, USF1, ZNF407

Column: ab-260444-Supplementary-8.pdf-15-ENSSSCG00000038594
Genes (29): ARHGAP21, ARID1B, CFAP20, CHD6, DAG1, DCTPP1, DOCK1, EIF1B, GNL3, HEATR3, HECTD1, HYCC1, IDH2, KDM4B, NAA20, NEK9, PLOD1, PPP2R1B, PRPF3, PRRC2C, RANBP3, REEP3, SBNO2, SESTD1, TTC17, USP40, USP7, VPS53, XPO6

Column: ab-260444-Supplementary-8.pdf-16-ANKRD28
Genes (24): ARL8B, ARLN, COPS2, DERL1, DPYD, EPS15, H2AZ2, HERPUD2, HP1BP3, IGF2BP3, METAP2, MMADHC, NUDT21, PAIP2, RIOK3, RPS29, SRP19, SSBP2, SYPL1, TCEA1, TM2D1, TRIB1, UBE2D3, VBP1

Column: ab-260444-Supplementary-8.pdf-17-NIPSNAP2
Genes (29): ARPC3, BTF3L4, CHMP5, CLDND1, CLPX, CNOT6, DSTN, EIF1AX, EIF2S2, EIF3M, GNAI3, HNRNPA0, HNRNPDL, HSD11B1L, LSM2, PMP22, PTBP3, RPL37, RPL7, SLC35F5, ST13, SUFU, TAF12, TOMM20, UBALD1, UBC, UBE2E3, VGLL3, ZC2HC1A

Column: ab-260444-Supplementary-8.pdf-18-KARS1
Genes (31): ABI1, ACTL6A, ADAM10, C1QBP, CBLB, CHIC2, GOLGA7, IAH1, KCNAB3, LACTB2, LDAF1, NAP1L1, NOL7, NPM1, OSBPL9, PFDN4, PM20D2, POLR2I, PTP4A1, QTGAL, RB1, RPL15, RPL38, SEC61G, SMNDC1, SPART, SUMF1, SUMO1, TYW3, UGDH, ZNHIT1

Column: ab-260444-Supplementary-8.pdf-19-RASSF3
Genes (31): ARPC5, ATIC, ATP6AP2, BTF3, CAMLG, CCNC, CCT8, CYLD, DENR, DEPDC1B, DST, GNG10, GPX4, GTF3C6, H2AJ, IVNS1ABP, LCORL, NIPSNAP3A, PNRC2, POLB, RAB11A, RBM3, RNF150, RPA3, RPS15A, RPS3A, RSRP1, RTN4, SPAG8, SRP9, ZBED5

Column: ab-260444-Supplementary-8.pdf-20-ACBD5
Genes (27): APOOL, ATP6V1G1, CAPRIN1, CAPZA2, CCT4, CD164, COMMD9, COX7A2L, DUSP16, HES1, HMGB2, MGMT, MSL3, NDFIP2, NFU1, PRKCSH, RNF11, RPS28, SEC22B, SLC12A2, SPAST, SPATA1, STOM, TBPL1, YAP1, ZBTB10, ZNF704

Column: ab-260444-Supplementary-8.pdf-21-TSPAN6
Genes (25): ARMC10, BNIP3L, C19orf53, C5orf15, CDC42, CMTM8, CRK, CZIB, DCTN2, DHRS7B, DMAC2, ERRFI1, GATAD2A, GRSF1, HDAC2, NDUFAF2, PKIA, RIDA, RNF170, RTRAF, SCAMP1, STAU2, TANC1, TMEM126B, TMEM50B

Column: ab-260444-Supplementary-8.pdf-22-RAD51B
Genes (26): ARF6, BAG3, BMPR1B, C10orf143, CDK5RAP3, DNAJB4, FEM1C, FLAD1, GEMIN6, GSTA4, IFT46, MFF, PDK1, PLPP1, PPP1CC, PPT1, RAB6A, RAP1GDS1, RCBTB2, REEP5, RFC4, SETD9, SKP2, SLC10A7, STX2, ZFAND2B

Column: ab-260444-Supplementary-8.pdf-23-FBXL3
Genes (26): ACTR10, AIMP1, APIP, CCN1, CCNI, COL1A2, CTNNA3, DLGAP4, EFS, FUOM, GUSB, HDIP1, IPO5, JAM3, KLF10, MTUS1, NQO2, PLAAT3, PON2, RHOBTB1, SAMD4A, SELENOH, TAGLN, TFDP1, WLS, YPEL3

Column: ab-260444-Supplementary-8.pdf-24-BCAP29
Genes (22): ANXA2, BLOC1S2, DRAP1, EZH2, FAM177A1, FAP, GALK2, ID2, ING2, LITAF, MRPL39, NXT2, PMAIP1, S100A11, SAV1, SLC22A17, THUMPD2, TMEM168, TMX1, TOLLIP, UBXN8, ZFP36L1

Column: ab-260444-Supplementary-8.pdf-25-COX7C
Genes (18): CCDC167, CETN3, CHURC1, FDFT1, FGFR1OP2, FOLR2, LBR, MTHFD2, MYF5, NT5C3A, PDRG1, POC1B, PROS1, RBM38, RPL36A-HNRNPH2, TBCA, TFPI2, ZNF277

Column: ab-260444-Supplementary-8.pdf-26-ENSSSCG00000032235
Genes (24): ACAT2, ACSL3, ACSS2, ARPC1B, ATG12, CCNG2, CDC42EP5, DEPP1, DPP4, EIF2A, FADS3, GMFB, GPX1, LGALS1, MRPS9, NUP54, PDPN, PLP2, RNF2, TMEM59, TWF1, TXNDC17, VGLL2, ZNF672

Column: ab-260444-Supplementary-8.pdf-27-BTG1
Genes (24): ABHD10, ADD3, ARMCX2, ATP6V1D, CBX3, CHCHD5, CYP39A1, FAM227B, GLMP, IDI1, ISOC1, KIF20B, PIM3, RNFT1, S100A6, SCLY, SELENBP1, SELENOM, SNRPB2, ST8SIA4, STMN1, TPD52, TRIM13, TWSG1

Column: ab-260444-Supplementary-8.pdf-28-PRCP
Genes (25): AP1S2, ASAH1, BTBD3, CCNG1, CFL2, GPR176, HOXA10, HSPH1, IMMP2L, ITGA2, MFGE8, NRAS, NRXN1, PHLDA2, PLCB1, SCN7A, SLC25A40, SLC38A5, SLC43A3, SRPX2, TCP11L1, TENT5C, TUBB6, TUFT1, YPEL5

Column: ab-260444-Supplementary-8.pdf-31-ENSSSCG00000029003
Genes (27): ACO2, ARPP21, ATP2A1, BNIP3, CCDC43, CMYA5, DRG2, FILIP1, HADHB, IP6K3, NEB, NRAP, NSFL1C, PDHX, PDK4, PFKM, PLGRKT, PPP5C, RPF1, SLC25A25, SORD, SYNGR1, TAF11, TRIM63, TXNIP, UQCC4, USP13

Column: ab-260444-Supplementary-8.pdf-32-ALAS1
Genes (30): ATF4, ATP5F1A, CCNG1, CD79A, CFAP298-TCP10L, CFL2, DNAJB4, DUSP23, EIF3G, GLRX3, IDH3A, MAP2K2, MORF4L2, MRPL51, MRPS14, MSRB1, MYO5A, NAA20, NDUFA1, NDUFS2, OLA1, PITPNA, PKIA, PPP1CB, RPL36A-HNRNPH2, RPS12, SOD2, TCAP, TPT1, YWHAH

Column: ab-260444-Supplementary-8.pdf-33-NAA50
Genes (27): AMD1, ARF6, CD36, CFL1, COPS2, DMAC2, FHL3, FOXN3, FYTTD1, HOXD8, IMP3, ITM2B, LRRC39, MCU, PPIB, PTP4A2, RAB6A, RNF157, ROMO1, SCOC, SELENOH, SPARC, SYPL1, TRMT112, UBALD1, VAPA, ZFP36L2

Column: ab-260444-Supplementary-8.pdf-34-RPL22L1
Genes (28): AUTS2, BTG1, C15orf40, COL1A2, CRK, CRYZ, CST3, GADD45B, HSPA5, MAP2K1, MAPKAP1, MSH4, NGLY1, RNF11, RORA, RRAD, S100A10, S100A11, SARS1, SELENOP, SELENOW, SERPINF1, SLC25A33, SPARCL1, TCF12, TMSB10, TRAM1, VIM

Column: ab-260444-Supplementary-8.pdf-35-COL6A3
Genes (31): ANXA1, APOE, ARNT, BLOC1S2, C14orf93, CHCHD4, COL4A2, DNAJB1, EMG1, ENAH, FIS1, GADD45G, GPC3, GPX1, IP6K3, ITGB1, LUM, MAVS, MYBPH, MYL9, NRAP, OGN, PRRC2C, RNASE4, SERPINH1, TAF15, TGFBR3, TMEM69, TOB2, WDR37, XIRP2

Column: ab-260444-Supplementary-8.pdf-36-MED27
Genes (35): CCDC85B, CFAP36, CIAO3, CLIC5, CRYAB, DDX19B, DNAJC11, DNPH1, DUSP23, EIF2B3, FLYWCH2, HCFC1R1, IFRD2, KIF5B, LEO1, LONP1, MRPL9, NEB, NOC4L, PDE4DIP, PLEKHF1, PMPCB, PNPO, PPIG, PRELID1, SERPINB6, SLC25A39, SRRT, SRSF7, TCAF1, THUMPD1, TRIM55, TRIM63, USP5, VPS72

Column: ab-260444-Supplementary-8.pdf-37-PTGES3
Genes (32): AKR1B1, ATP1B1, CCDC59, CEBPZ, DHX29, DLD, EIF4H, FKBP4, H3-3A, ILF2, LIN37, MAP4, MRPL18, MRPL24, MRPL51, MRPS7, MRTO4, NAA20, NUCLEOLIN, PARVB, PFN1, PSMC1, RMP24, RNF7, SRP68, TAF11, TCAP, TIMM17A, TPT1, TUBG1, TXNIP, WASHC3

Column: ab-260444-Supplementary-8.pdf-38-MRPL12
Genes (28): ATF4, ATP2A1, CAPZA2, CBX3, CCNG1, CHMP4B, COPS2, DSTN, DYM, EPN1, GPD1, IMPA1, IVNS1ABP, MCCC1, MRPL13, NAA50, PPP1CB, PPP1R3A, PPP2R2A, RAB6A, RER1, RPS3, ST13, STRADB, TPGS1, TRAPPC13, UQCC5, YAF2

Column: ab-260444-Supplementary-8.pdf-39-ENSSSCG00000038991
Genes (31): BTG1, C15orf40, CARNMT1, CD164, CD36, CITED2, CLIC4, CTDSP1, DDX3X, DNAJC10, EMP3, GADL1, HIBCH, HSPH1, KLHL24, KPNA3, LACTB2, LAPTM4A, LRRC39, MSH4, PSME1, RBM38, SARS1, SELENBP1, SELENOH, SLC40A1, SMCO1, SPARCL1, THOC2, TIMP1, TMED10

Column: ab-260444-Supplementary-8.pdf-40-FDFT1
Genes (29): APOD, ASPN, AUTS2, BGN, CA3, CAPN6, CDK14, DNAJB1, FIS1, GPX1, GPX3, LUM, MYL9, NRAS, NT5C3A, NUPR1, OGN, OPTN, PENK, PGM1, PSPH, SELENOM, SELENOP, SELENOW, TMSB10, TPM4, TRAM1, XIRP2, YPEL3

Column: ab-260444-Supplementary-8.pdf-41-PMPCB
Genes (33): C5orf63, CCDC85B, CHCHD4, CSRP3, DDRGK1, EIF2B3, ELOA, ENAH, GNL3, GPATCH4, GRWD1, GUCD1, HCFC1R1, IFRD2, KIF5B, MAGOHB, METTL21A, MSI2, NOP56, PNPO, PPIH, PPP1R3B, PTDSS1, SHARPIN, SRSF7, TFPT, TNNT1, TRIM63, TSR2, USE1, USP13, VARS1, WDR18

Column: ab-260444-Supplementary-8.pdf-42-BABAM2
Genes (30): ARRDC3, BCCIP, CCDC59, CHCHD1, COPS8, CRYAB, DCTPP1, DNAJC11, EIPR1, FASTKD4, GSTO1, LGALS1, MRPL27, MRPS31, MRPS7, MTG1, MYBPH, NAA20, NSFL1C, PPP5C, PSMD4, PTPMT1, RFXANK, RPS3, SLC35A4, SRPRA, THUMPD1, TPT1, TUBA4A, TUBA8

Column: ab-260444-Supplementary-8.pdf-43-CAPZA2
Genes (31): ATF4, BZW1, C15orf40, CBX3, CD164, CHMP4B, COX6A1, CTDSP1, CTSV, DDX3X, DNAJB4, GPD1, HNRNPA0, MRPL39, NIT1, PPP1CB, PPP1R3A, RILPL1, RNF11, ROMO1, RORA, SUMO1, SUPT4H1, TMBIM6, TSC22D3, TST, UBALD1, USP15, ZBED5, ZFAND6, ZNF277

Column: ab-260444-Supplementary-8.pdf-44-SESN1
Genes (31): ANXA2, AP2B1, ARF6, ATF2, ATP6V0B, BTG1, CARNMT1, CD36, CITED2, CRK, DDIT4L, DMD, EMP1, HDAC5, HSF2, KLHL24, KPNA3, LACTB2, LHFPL6, MYL9, NUDT15, PCMTD1, PLPP1, PPM1A, RNF34, SELENOH, SYPL1, TCF12, TM9SF2, TMEM59, YAF2

Column: ab-260444-Supplementary-8.pdf-45-RBMS1
Genes (27): APOD, ASNS, CAPN6, CISH, CLIC4, DNAJB1, FDFT1, GPX1, IER3, LAMP1, MED13L, NRAS, NRSN1, P3H2, PGM1, S100A6, SELENBP1, SELENOM, SELENOP, SELENOW, TGFBR3, TMSB10, TNNT2, TPM4, YPEL3, YPEL5, ZEB2

Column: ab-260444-Supplementary-8.pdf-46-FNDC1
Genes (18): ACTN3, ANKRD39, C1orf21, CACNA1S, DHRS7C, DIO1, EXOG, JUNB, MT1A, MYBPC2, MYH7, NRAP, PANK4, PDE7B, PEBP4, PLXNA4, TNNT1, TSTD2

Column: ab-260444-Supplementary-8.pdf-47-MPP3
Genes (22): AANAT, ARRDC2, BABAM2, CASQ1, CCDC60, CDIN1, CEP63, DPF3, FLYWCH2, GSTM3, LDHA, MKKS, MYOT, PDE4D, PHKB, PHYH, PPARGC1A, PPP1R3B, TPM3, ZBTB16, ZC3HAV1, ZNF462

Column: ab-260444-Supplementary-8.pdf-48-MSTRG_42783
Genes (26): ABLIM2, ACSL1, ADAMTS12, AMPD1, ASB8, ATP2A1, CASZ1, CDC37L1, CEBPZ, CKM, CUEDC1, DHDH, FYCO1, GAPDH, GREB1L, PLEKHH3, PTCD3, RPP25L, SEMA5A, SYNPO2L, TAP1, TBC1D1, TSC22D1, UQCC1, USP39, ZNF385D

Column: ab-260444-Supplementary-8.pdf-49-MSTRG_42628
Genes (31): ACOT4, ANGPTL4, ASXL2, CDC42EP3, CEBPD, CEP95, DDX23, DNAJC11, EPHX1, FBL, H6PD, HJV, MBNL1, MGARP, MLIP, MYPN, PDK4, PKNOX2, PTDSS1, RCAN2, RPL3L, RRAGA, SDF2, SLC25A20, SRL, TPK1, TUBA4A, TXNIP, UQCC4, VLDLR, ZCCHC24

Column: ab-260444-Supplementary-8.pdf-50-UBAC2
Genes (25): ALDH3B2, ASCC1, BFAR, BYSL, COQ4, DDIT4, ENO1, EYA1, FAM204A, GTF2I, LIMCH1, MT3, NDUFS2, NFYC, PDE4DIP, PIK3R1, PLXNA2, SDHC, SGCD, SH3KBP1, SMARCA2, STAC3, TIMM17A, TRIM72, TRIP12

Column: ab-260444-Supplementary-8.pdf-51-GYS1
Genes (26): APMAP, ATP5MC3, ATP6V0A1, FKBP4, GADD45G, GGNBP2, KCNN3, KMT5B, MACROD1, NDUFAB1, OSBPL11, PAIP2, PPFIA4, PSMA5, RBMS1, S100A11, SELENOF, SLC8A3, SLMAP, SMYD3, TCP1, THRAP3, THSD4, UQCRC1, USP2, ZFP36

Column: ab-260444-Supplementary-8.pdf-52-ACTR2
Genes (30): ABTB2, ADGRL2, ARF5, BMP7, CAST, CETN3, CLIC4, CRK, DSTN, HIVEP2, HSPH1, IER3, IL34, KDM2A, LDLRAD3, MLLT3, NKAIN2, ORC4, PDE5A, PGRMC1, POSTN, RNF144B, SELENOP, SERTAD2, SNX4, TMSB10, TPD52, UBAP2L, WASF2, ZFP36L1

Column: ab-260444-Supplementary-8.pdf-53-NAPA
Genes (27): ARL15, CBX3, CLPX, CRIM1, CYP7B1, DPYD, GALK2, GALP, GYG2, HBEGF, HDAC9, LRCH1, LRIG2, MED13, MSH4, MYO10, NR4A1, OSER1, PCCB, PCDH9, RND3, RSF1, SCLY, SPART, TMEM41B, TNNT2, YPEL5

Column: ab-260444-Supplementary-8.pdf-54-DENND4A
Genes (28): ADD1, AP1S2, BAIAP2L2, BCAS3, DNAJB1, DNAJC10, ERBB4, FYN, GABPB1, GNAI1, ITGA4, KDM1A, KHDRBS3, LBR, LITAF, NEDD4L, OSR2, OXCT1, PELI2, PLPPR1, RICTOR, RUSC2, SELENOW, SINHCAF, STXBP5, TBC1D17, UHRF2, ZSWIM6

Column: ab-260444-Supplementary-8.pdf-55-MSTRG_20753
Genes (19): AHCYL2, ECHDC1, ELL2, GAB1, HSPA13, LARP6, LCA5, NAB2, NRAS, PAWR, PCCA, PCDH7, RASGEF1B, SELENBP1, SELENOM, SMURF1, SPATS2, TP53BP1, TSPO

Column: ab-260444-Supplementary-8.pdf-56-STMN1
Genes (23): ABTB3, APOA1, ARPP21, DAB2, DUSP4, EDA, GAB2, ID2, LMOD2, MAGI3, MEF2C, MIPOL1, MYL2, NDRG1, PROSER2, REPS1, RTKN2, SLC10A1, TNNT1, TNNT2, WWC2, YIPF1, ZBTB16

Column: ab-260444-Supplementary-8.pdf-57-ORC3
Genes (28): ATP6V0D1, BCAM, CPT1B, EIF4G1, ELAC2, FKBP5, FOXO6, HES6, KLF2, LIMS2, LPGAT1, MAP1A, MCFD2, MEF2D, MFAP5, MGARP, MTR, MYO18B, OTUD4, PDE1C, POFUT1, PRKCA, PRTG, QTRT1, RETREG3, SLC3A2, TM7SF2, TUBA4A

Column: ab-260444-Supplementary-8.pdf-58-SEC14L1
Genes (27): AGAP3, AGPAT3, AKR1B1, CBFA2T2, DUSP23, DYSF, EXOSC4, FRAS1, GLI2, HECTD3, ID1, MKKS, MRPL34, MRPS18C, MTG1, MYL11, NMT1, OSBPL11, POLR3D, PRKAR1B, RRAGD, RRP9, SLC20A2, SLC5A10, SORD, SRL, UQCC4

Column: ab-260444-Supplementary-8.pdf-59-RRP12
Genes (30): ACO2, ACTC1, AMBRA1, ARPC4, ATP2A1, CAMK2A, CAVIN2, CCDC28B, CPT1A, FAM50A, GPATCH4, GSTO1, JMJD6, MARS1, MSN, NUCLEOLIN, PDCL3, PFN1, PIK3R1, POP4, RSBN1, SLC25A4, SMARCA4, SNRNP200, SPECC1, STAC3, TEAD4, TTC7B, UCK2, ZCCHC24
